Paper: PMC7519114
Gene lists read by software from the paper's tables and supplementary files (Rummagene). Names were converted to human gene symbols, whatever the organism studied; row order is not kept.

Column: 41467_2020_18634_MOESM4_ESM.xlsx-Sheet1-Unnamed_2
Caption: protein abundances in immunoprecipitates obtained from cells expressing ACKR3 and control cells showed that **1**  Supplementary Data 1
Genes (154): AAAS, ACADSB, ACAT1, ACKR3, ACTR8, ADRM1, AFG2A, AKAP11, AMFR, ANKRD13A, APOL2, ARMC6, ATL2, ATP2B1, ATP6AP1, ATP6V1H, AUP1, BAG6, BTAF1, CALR, CANX, CCT7, CLCC1, CLGN, CLPTM1, CLPX, CLTC, CNOT2, COMT, CPD, DCTN1, DNAJB1, DSG2, EDC3, EMC7, EPN1, ERLEC1, ETFB, EXOC4, FAM8A1, FANCD2, FHOD1, FNDC3A, GAPVD1, GART, GET4, GJA1, GNAI3, GOSR1, HAT1, HECTD1, HECTD3, HERPUD1, HLA-B, HSP90AA1, HSP90AB1, HUWE1, IDH3A, IPO4, IPO5, IPO8, IPO9, IRS4, ISYNA1, ITM2B, KIF11, LMAN1, LYN, MAD2L1, MAP2K2, MED23, MTHFD1, NAE1, NCAPD2, NDC1, NOMO1, NPLOC4, NSFL1C, NUP107, NUP133, NUP155, NUP210, OAT, OS9, P4HA1, PDXDC1, PEX19, PFAS, PLD3, POLD1, POR, PPP6R1, PREB, PRKCSH, PSMA1, PSMA5, PSMB1, PSMB4, PSMB5, PSMB6, PSMC1, PSMC2, PSMC4, PSMC5, PSMD1, PSMD10, PSMD12, PSMD13, PSMD3, PSMD7, RAB3GAP1, RAB3GAP2, RABEP1, RABEP2, RABGEF1, RANGAP1, RIC8A, RPS27A, SAMHD1, SCO2, SEL1L, SELENOO, SGTA, SLC1A5, SLC7A5, SLMAP, SMARCA1, SNX1, SNX2, SNX5, STAT1, STIM1, STIP1, STOML2, SYVN1, TMEM165, TMEM209, TMEM9, TMUB1, TRAFD1, TUBB3, UBE3A, UBQLN1, UBQLN4, UBXN4, UGGT1, UQCRC2, USP9X, VCP, WAPL, WRNIP1, XPO7, YIF1B, ZNHIT2
